Paper: PMC9399069
Gene lists read by software from the paper's tables and supplementary files (Rummagene). Names were converted to human gene symbols, whatever the organism studied; row order is not kept.

Column: 259_2022_5835_MOESM1_ESM.docx-0-Transcript_Per_Million
Caption: these enzymes in AsPC1 and PSN1 cells were measured using flow cytometry (Supplemental Figure **S1**)  (DOCX 997 kb)
Genes (5): ALDH2, PARP2, PARP3, PARP1, IMPDH2
